Paper: PMC8904500
Source: Rummagene, which extracts columns of genes from supplementary tables. Genes are given as human symbols even where the study used another organism, and not in the table's order.

Column: 41598_2022_Article_7618.nxml--Gene
Caption: NGS analysis proved to be effective in identifying pathogenetic variants in 136 out of 23**4**  List of genes encoding proteins involved in the pathogenesis of MDs, CDs, and CRDs in our cohortMacular dystrophiesGUCY2DABCA4PRPH2RP1L1CFIBEST1Cone and cone-rod dystrophiesGUCA1APDE6CCDHR1CRB1RPGRTTLL5POC1BCACNA1FCNGA3CNGB3KCNV2CRXADAM9CFHIMPG2RAB28TULP1
Genes (23): ABCA4 ADAM9 BEST1 CACNA1F CDHR1 CFH CFI CNGA3 CNGB3 CRB1 CRX GUCA1A GUCY2D IMPG2 KCNV2 PDE6C POC1B PRPH2 RAB28 RP1L1 RPGR TTLL5 TULP1
